Paper: PMC5743384
Gene lists read by software from the paper's tables and supplementary files (Rummagene). Names were converted to human gene symbols, whatever the organism studied; row order is not kept.

Column: ijo-52-01-0127.nxml--Genes
Caption: of the B2M gene as an internal standard. The specific primers are presented in **Table I**  Primers used in the present studyCancer stem cell markersCD24CD44EpCAMAngiogenesis-related genesANGANGPT1ANGPT2CCL1CCL13CCL5CCL7COL18ACSF3CXCL1CXCL2CXCL3CXCL5EGFPLGFGF-2FIGFFLT4GM-CSFIFNGIGF1IL10IL1AIL1BIL2IL4IL8KDRMMP1PDFGBPECAM1PGFPIGFPLAURTEKTGFB1THPOTIMP1TIMP2TPOVEGFAInternal controlB2M
Genes (41): IL1A IL4 CXCL8 B2M TGFB1 IL10 IFNG PECAM1 TIMP1 TEK CXCL5 PGF CD24 IL2 FGF2 ANGPT1 TPO PLAUR CXCL1 IGF1 KDR CCL5 PIGF CXCL3 FLT4 VEGFA PLG ANG EGF CD44 CSF3 CCL13 CCL1 MMP1 THPO CXCL2 VEGFD TIMP2 ANGPT2 CCL7 IL1B
